Paper: PMC13785335
Source: Rummagene, which extracts columns of genes from supplementary tables. Genes are given as human symbols even where the study used another organism, and not in the table's order.

Column: mmc1.pdf-11-Gene
Genes (5): EGFR, TP53, BRAF, KEAP1, KRAS

Column: mmc2.xlsx-S3A_FDR-significant_L1-Gene
Genes (5): BRAF, APC, SOX9, KRAS, SMAD4

Column: mmc2.xlsx-S3B_All_104_pairs-Gene; mmc3.xlsx-S9B_Per-pair_results-Gene
Genes (13): SOX9, APC, PIK3CA, FBXW7, TP53, ATM, KRAS, BRAF, NRAS, RNF43, SMAD4, ARID1A, PTEN
